Paper: PMC12270895
Source: Rummagene, which extracts columns of genes from supplementary tables. Genes are given as human symbols even where the study used another organism, and not in the table's order.

Column: fimmu-16-1612165.nxml-Table_1-Cell_type
Genes (8): OR2AT4 OR1G1 OR1A2 OR51E2 OR2J3 OR1D2 OR2F1 OR2AG1
